Paper: PMC7510321
Gene lists read by software from the paper's tables and supplementary files (Rummagene). Names were converted to human gene symbols, whatever the organism studied; row order is not kept.

Column: 13287_2020_1933_MOESM2_ESM.xlsx-Supplementary_Table_S2-Unnamed_2
Caption: membrane (34.9%), cytoskeleton (9.9%), and keratin filament (3.3%); cell adhesion molecules, including focal adhesion (**2**)  Additional file 2: Supplementary Table S2. Proteome profile of epidermal stem cell (EpSC)-derived extracellular vesicles
Genes (304): A2M ACTG1 ACTN1 ACTN4 ACTR2 ACTR3 ADAM9 AHCY AHNAK AKR1A1 ALB ALDH1A3 ALDH3A1 ALDH7A1 ALDOA ALDOC ANXA1 ANXA11 ANXA3 ANXA4 ANXA5 ANXA9 APOA1 APOC3 ARF4 ARF6 ARHGAP27 ARHGDIA ARPC1B ARRDC1 ATP1B1 ATP2B4 ATP5F1A BAIAP2 BAIAP2L1 BASP1 BHMT2 BROX C1orf116 C6orf132 CAB39 CALML3 CAPN1 CAPN5 CAPNS1 CAPZB CCT4 CD14 CD44 CD46 CD55 CD59 CD81 CD82 CD9 CDC50A CDH1 CEACAM1 CEACAM5 CEACAM7 CFL1 CFL2 CHMP2A CIB1 CLCA4 CLDN1 CLDN4 CLDN7 CLIC1 CLIC3 CLIC4 CLTC CNP CPNE3 CRABP2 CRCT1 CRNN CSTA CSTB CTNNA1 CTNND1 CTSD CTTN CYB5B CYSRT1 DBNL DCD DIP2B DNAJA1 DNAJC5 DSG3 DSTN DYNLL1 EEF1G EFHD2 EHD1 EHD2 EHD3 EHD4 ENO1 EPHA2 EPS8L1 EPS8L2 EVPL EZR F3 FABP5 FASN FGFBP1 FKBP1A FLNB FSCN1 GAPDH GDF15 GIPC1 GLUL GNA15 GNAI2 GNAI3 GNAQ GNAS GNB1 GNG10 GNG5 GPRC5A GSTP1 HPGD HPX HSP90AB1 HSPA8 HSPB1 HSPD1 ICAM1 IL18 IL1RN IQGAP1 ITGA2 ITGA3 ITGA6 ITGB1 ITGB4 JUP KRT1 KRT10 KRT13 KRT14 KRT15 KRT16 KRT17 KRT18 KRT19 KRT2 KRT4 KRT5 KRT6A KRT6B KRT6C KRT7 KRT9 LASP1 LCN2 LDHA LDHB LGALS3BP LGALS7 LIN7C LSR LY6D MAPK1 MAPK3 MARCKS MARCKSL1 MDH2 MDK MFGE8 MPZL2 MSN MUC1 MUC20 MVP MYH9 MYO1B MYO1C MYO5B MYO6 MYOF NCCRP1 NDRG2 NHERF1 NIBAN2 NT5E P4HB PACSIN3 PALS1 PDCD10 PDCD6IP PFN1 PGAM1 PGD PGK1 PHLDA3 PKM PLCD1 PLS3 PLSCR1 PPIA PPL PPP1CB PRDX6 PRNP PROK2 PSCA PYGB QDPR RAB10 RAB14 RAB1A RAB21 RAB25 RAB2A RAB6A RAB7A RAN RAP1B RDX RHCG RHOD RHOG RPL18 RPS4X S100A11 S100A14 S100A16 S100A2 S100A4 S100A6 S100A7A S100A8 S100P SCEL SDCBP SDCBP2 SEPTIN7 SERPINB1 SERPINB2 SERPINB5 SFN SH3BGRL3 SHROOM3 SIRT7 SLC1A5 SLC25A3 SLC25A5 SLC25A6 SLC3A2 SLC44A2 SLC5A1 SLC6A14 SLC7A5 SMIM5 SNAP23 SPRR1A SPRR1B SPRR3 STEAP4 STK24 STOM STX7 STXBP2 TACSTD2 TAX1BP1 TAX1BP3 TF TGM1 TKT TMBIM1 TMSB10 TPI1 TPM3 TPM4 TSG101 TSPAN14 TUBB4B TXN TXNDC17 UBL3 UPK1B VAMP3 VAMP8 VAT1 VCL VDAC1 VPS28 VPS37B VPS4B WDR1 YWHAB YWHAE YWHAG YWHAH YWHAQ YWHAZ ZC3HAV1 ZNF185

Column: 13287_2020_1933_MOESM1_ESM.xlsx-Supplementary_Table_S1-Supplementary_Table_S1_Details_of_primer_sequences_used_for_PCR_in_this_study
Caption: by the 2−ΔΔCt method. The primer sequences for PCR are available in Supplementary Table S**1**  Additional file 1: Supplementary Table S1. Details of primer sequences used for PCR in this study
Genes (13): A2M AMBP COL4A1 FBN1 FN1 HSPG2 MMP1 MMP10 MMP2 MMP3 MMP7 MMP8 ZEB2
